Gene lists read by software from the paper's tables and supplementary files (Rummagene). Names were converted to human gene symbols, whatever the organism studied; row order is not kept.

Genes (15): ALKBH5, FTO, GADD45A, GADD45B, GUSB, METTL14, METTL3, METTL4, NANOG, PAX6, RAD9A, SOX2, VIRMA, WTAP, YTHDF3
Column: 13046_2021_2072_MOESM6_ESM.docx-0-Gene
Caption: and purity were assessed with NanoDrop™ Lite Spectophotometer (Cat. ND-LITE, Thermo Scientific™). cDNA synthesis (**1**)  Additional file 6: Supplementary Table 1. Primer sequences used in the work

Paper: PMC8390281
